Paper: PMC9876569
Source: Rummagene, which extracts columns of genes from supplementary tables. Genes are given as human symbols even where the study used another organism, and not in the table's order.

Column: elife-75860-supp7.xlsx-Sheet1-Unnamed_6
Caption: moderate/abundant to rare codons (compare 75% in MDR/XDR with 25% in H37Rv) (Figure 2f, **Supplementary file 7**)  Codon usage of the multidrug-resistant/extensively drug-resistant (MDR/XDR) strains.The table contains codon usage in the MDR/XDR and Rv strain
Genes (21): AGT, ATM, CAT, CGA, DOCK11, FBN2, FLVCR2, GAA, GCA, GCG, GGCT, GGT1, GLS, GLYAT, ITGA2B, MPG, PCYT1A, QPCT, TAT, TGM2, UGT8
